Paper: PMC12883144 (part 2 of 2)
Source: Rummagene, which extracts columns of genes from supplementary tables. Genes are given as human symbols even where the study used another organism, and not in the table's order.

Column: ACEL-25-e70409-s008.xlsx-2_f_Sig_UP_or_DOWN_prot-Official_name
Genes (122): REG4, NCF2, VCAM1, GPNMB, NADK, CHI3L1, CCL15, MMP7, PRELP, HK2, CST3, CD55, MATN2, IGFBP2, PRTN3, CD93, IL17RB, PLAUR, CCL28, LRP11, CEACAM21, IL6ST, MMP10, TPSAB1, PLXNB2, NECTIN2, CSF1, ST6GAL1, TGFB1, TNFRSF11B, ALCAM, AGRP, TREM2, TCN2, COL6A3, NPPB, CTSZ, ROR1, CCL14, LCN2, SPON2, IL15RA, MCFD2, CCDC80, CTSC, NFASC, ESAM, ADGRE2, TFF2, AGER, CASP3, GZMA, TNC, REG1A, DNAJA2, TFF3, IL18BP, MSMB, TFPI, FSTL3, CD40, VEGFA, GDF15, B4GALT1, REN, NOTCH3, TGFBR3, MAPK9, FAS, CRIM1, COL18A1, NPDC1, LILRA5, DLK1, ITIH3, CTSL, SPON1, DKK3, IGFBP6, EFEMP1, CD163, THBS4, SIRPB1, IL12B, IL16, TGFA, CD48, EGLN1, PLA2G2A, CHIT1, CCL23, PTN, SPARCL1, TFRC, CXCL16, PTGDS, REG3A, RETN, DAG1, DPT, ADA2, RARRES2, CXCL9, IGFBP1, CCL3, MZB1, CCL18, CD59, CTSB, CA3, VSIR, ANGPTL3, SLAMF1, CXCL14, IL33R, CXCL10, LILRB2, CHRDL1, PRSS2, PARP1, EDIL3, VEGFD

Column: ACEL-25-e70409-s008.xlsx-2_f_Sig_UP_or_DOWN_prot-Official_name_1
Genes (12): IL1R2, CDON, EGFR, MSTN, LRRN1, CLEC4A, ENPP5, GAL, ADAMTS13, TNFSF11, CNDP1, KIT

Column: ACEL-25-e70409-s008.xlsx-2_g_Centenarian_younger_protein-Gene_symbol; ACEL-25-e70409-s008.xlsx-2_h_Sebastiani-Cent_sig-SWISS100-Cent_signature
Genes (37): C2, QDPR, ANGPTL2, DPP10, FABP2, DBNL, PRDX3, FASLG, HMOX1, NRTN, FCRL1, GLOD4, AK1, FAP, TPP1, IL1A, GLRX, MVK, ADGRG2, SOD1, SHMT1, PSMG3, CNTN1, NTRK2, CEP43, PCSK9, ITGB6, RNASE3, CD2AP, DPP4, AZU1, APOM, HNRNPK, BOC, TGM2, GLO1, PLPBP

Column: ACEL-25-e70409-s008.xlsx-2_i_Reed-Cent_Sig-Unnamed_62; ACEL-25-e70409-s008.xlsx-2_i_Reed-Cent_Sig-Unnamed_72
Genes (374): MPIG6B, VASN, UBA52, CRTAC1, SERPINE1, FAH, CSF1R, COMP, TTR, PPIA, PROZ, FLT4, CAMP, CD14, CNTN3, ECM2, CPQ, ENPP2, HSPA5, CFB, TPI1, ENO1, GPLD1, CD163, CLIC1, ABI3BP, KNG1, SERPINA3, C3, IGFBP5, ROBO4, AZGP1, CA1, PZP, PON1, BST1, CSRP1, CTTN, FCGBP, TNXB, LDHA, CFHR1, PTPRJ, CFH, COLEC10, FBLN1, F5, GGH, H6PD, SAA4, HSPA1B, APOC2, GOT1, GSN, MINPP1, H2BC13, BLVRB, ALDOB, CAT, ICAM1, CRISP3, APOC3, HABP2, VCAM1, GAPDH, KLKB1, MET, F2, MMP2, FTL, CDH5, YWHAZ, PRDX6, ACTN1, NID1, FSTL1, AOC3, CST3, C7, CFL1, PTPRG, CD5L, FCN3, SERPINF2, CPN1, RARRES2, KIT, LGALS3BP, C9, FLNA, CD93, SOD3, ADGRL4, ZYX, RNASE1, LCAT, DPP4, C4BPB, ICAM2, PDLIM7, LPA, LDHB, HBD, FCGR3A, PCYOX1, COL6A1, DPEP2, GP5, PF4, APOL1, SERPINA4, MYLK, B2M, WDR1, HSP90B1, PVR, ECM1, MPO, AXL, SERPINC1, CA2, CHIT1, PON3, GSS, C1RL, CNTN1, TIMP1, PAM, SERPINB1, C1QC, FBN1, LYZ, ACTG1, PGLYRP2, F12, EFEMP1, RBP4, PEBP1, PCSK9, BTD, SOD1, TIE1, CFI, APOM, TKT, SERPINA6, CALU, CBLN4, ITGB1, IGF1, TXN, MRC1, TGFBI, LYVE1, INHBC, CFD, HBB, APOD, ISLR, VNN1, SELL, APMAP, FKBP1A, NRP1, ITIH1, IGFBP2, PLTP, EGFR, ALDOA, THBS1, GSTP1, PRCP, IL1RAP, DBH, PTPRF, LOC102723996, VTN, LAMP1, CFHR4, C4BPA, LBP, THBS4, CFHR2, APOC1, MST1, SERPINF1, CPN2, CALR, LUM, PLXDC2, F9, C1S, IGFBP6, CETP, ICAM3, HYOU1, HSPG2, MBL2, LOXL3, BPGM, C8B, CFHR5, APOC4, CP, SELENBP1, PI16, GLIPR2, MAN1A1, PGK1, CD109, C6, CD44, CLU, FAM20C, MASP2, CLEC3B, PCOLCE, SERPINA7, MMRN1, FETUB, CTSG, SH3BGRL3, LGALSL, LRG1, SPP2, HPX, COL6A3, F11, OAF, SERPING1, C2, TNC, PEPD, GNB4, IGF2, PDGFRB, APOA4, HEG1, C1QB, OLFM1, LILRA3, C5, MASP1, A1BG, PROCR, SELP, COL18A1, PKM, PPBP, C8A, ITGA2B, SAA1, F13B, DSC2, FCN2, ITIH2, LCP1, IGFALS, SELENOP, NID2, H2AC14, RNASE2, ENPEP, DEFA3, DPT, PROC, ABHD14B, PLG, AFM, PEBP4, ADAMTS13, F7, GP1BA, TPM3, LRP1, CDH13, APOB, HBA1, LCN2, LTF, SLC3A2, PGM1, NECTIN1, FN1, APOH, OGN, TAGLN2, BCHE, CDH1, SHBG, DAG1, VCL, SPARC, AHSG, SERPINA10, CR2, PPIB, IGFBP4, NCAM1, ALCAM, C1R, HGFAC, LAMP2, FUCA2, C4A, ITIH3, RAB11B, SERPIND1, NAGLU, SPARCL1, APCS, MCAM, AMBP, PDLIM1, F10, CTBS, VWF, CAP1, ENG, GC, JCHAIN, TREML1, PF4V1, CNDP1, ANPEP, APOE, QSOX1, IGFBP3, SERPINA5, FGFR1, TLN1, HSPA8, ADIPOQ, PRDX2, AMY2B, CTSH, VASP, PRG4, PFN1, PROS1, GNPTG, CBR1, COLEC11, CHGA, APOF, TMOD3, ANG, HRG, ITIH4, CHL1, CPB2, PLEK, AGT, C1QA, MEGF8, FUCA1, C4B, SSC5D, S100A8, TGFB1, MMP9, PTGDS, C8G, LAMB1, TPM4, IL6ST, NEO1, ATRN, RTN4RL2, GPX3, APP, CFP, S100A9, SERPINA11

Column: ACEL-25-e70409-s008.xlsx-2_i_Reed-Cent_Sig-Unnamed_71
Genes (220): C2, ABI3BP, PGK1, APOH, ERVMER34-1, CNDP1, MASP2, ICAM3, GREM1, ITIH2, PEPD, APOL1, NRP1, SPP2, FCN3, CYP21A2, TIMP1, ZYX, SHBG, CFB, PRDX6, SELL, C1QA, NEO1, APOC2, SERPINE1, ACAA1, PROZ, GSTP1, IGF1, PEBP4, PTPRG, IGF2, F13B, FBLN1, LOXL3, PLTP, THBS4, WDR1, VCAM1, NID1, AMY2B, A1BG, DAG1, PTPRF, MMP9, HBB, IGFBP5, APMAP, MEGF8, NCAM1, CBLN4, LUM, SAA4, CSF1R, APOF, TMOD3, LAMP2, FBN1, VASN, PROCR, MCAM, LRP1, FETUB, VWF, CFHR5, FCGBP, EFEMP1, APOB, AMD1, THRB, CALR, ITIH1, PRG4, GP1BA, MASP1, QSOX1, CD44, CTSG, AOC3, APOC4, LCN2, CD109, LPA, IGFBP6, OLFM1, ITIH3, ACTG1, AZGP1, TIE1, HYOU1, CFHR1, BTD, AXL, LDHA, IGFBP3, SLC25A6, AHSG, SERPINF2, PVR, HBD, C4BPB, ITIH4, PEBP1, KLKB1, LDHB, HRG, DPP4, CHIT1, JCHAIN, CSRP1, SERPINF1, CETP, CFHR2, PPBP, ECM2, CR2, APOD, C1QB, PLEK, LBP, LAMB1, PTPRJ, PRDX2, PZP, ROBO4, SERPINA10, NID2, VCL, KIT, PI16, PCSK9, C1R, MRC1, ENPP2, MBL2, LAMP1, PON3, ACTN1, IGFBP4, SPAG1, TLN1, PPIA, KNG1, LCAT, HABP2, MMP2, GLIPR2, BST1, CNTN1, TPM4, SELENOP, DPEP2, INHBC, COMP, CAP1, CFHR4, C4BPA, GGH, AMBP, SAA1, APOA4, ISLR, PTGDS, CD5L, EGFR, GPX3, C1QC, MMRN1, APOM, ICAM2, SERPINA3, ALCAM, FCN2, CPN2, MYLK, TGFB1, ALDOA, CNTN3, C1RL, ATRN, XPNPEP1, PPIB, CBR1, VNN1, TNXB, ICAM1, FGFR1, VASP, FN1, TPM3, APOC1, SCN2A, ALDOB, DSC2, GNPTG, FLNA, HEG1, CD14, CAMP, FSTL1, APOE, PROS1, OAF, ECM1, GP5, APOC3, CALU, TKT, IGFBP2, PGM1, CD93, PON1, PROC, CLIC1, C1S, HGFAC, LYVE1, MET, BLVRB

Column: ACEL-25-e70409-s008.xlsx-2_j_Sig_UP_or_DOWN_prot_-_MS-Official_name
Genes (17): ADAMTS13, PTGDS, EGFR, SERPINA11, TNC, IGFBP2, AOC3, CNDP1, EFEMP1, ITIH3, IGFBP3, DAG1, HSPG2, MCAM, CRTAC1, COL6A3, CR2

Column: ACEL-25-e70409-s004.xlsx-3a_Fractional_polynomial_reg-GeneID
Genes (716): IL17C, PRSS8, PRDX5, GZMB, IL6ST, SCGB3A2, DNPH1, PCOLCE, TNFSF13B, MB, ANG, SPARCL1, LY75, PLIN3, CD22, HSPB1, PTPRS, LGALS1, RABGAP1L, CCN3, SIGLEC7, AGRN, TGFB1, TIMD4, QPCT, TIMP3, CHRDL2, LHPP, TFRC, NCF2, MATN2, PRSS27, ICAM4, MARCO, ENTPD5, ICAM3, PLXNB2, AHCY, IL18R1, ITM2A, LRP11, QDPR, NID1, ICAM2, CD6, WASF1, CSTB, EDAR, NPTXR, SOD1, ICAM1, BSG, GZMH, CEACAM8, SMPDL3A, EGFR, FABP4, TNFRSF13B, SPON1, EIF5A, ADAM23, HK2, LAP3, FGF19, CNTN1, EFEMP1, CD200R1, SH2D1A, CD160, IL6, CLEC1A, BTN3A2, IL13, LSP1, ARNT, NCLN, TGFBI, DAG1, ENTPD6, CCL28, NRP1, FADD, PSIP1, MEP1B, IGFBPL1, RCOR1, SERPINA11, IGFBP7, SMOC2, KIT, IL1RN, HSPG2, CORO1A, ALDH3A1, EIF4G1, TSPAN1, PRDX3, LAMA4, ENG, KYAT1, F9, C2, TSLP, COMP, TFPI, TRIM5, COL6A3, FUCA1, NELL2, VAMP5, CD55, AMN, CLEC4D, ISM1, MZB1, AGER, IL33, CTSC, PILRB, ACTA2, KLRB1, IL17A, FAS, NOTCH1, NFATC1, ACAN, ADAM15, IL22RA1, CSF1, GP2, CRX, DPP7, ROBO1, LRRN1, CPA1, IL19, SORT1, ITGB1, RETN, F7, SULT2A1, CHI3L1, IGFBP6, MANF, DFFA, PAM, PTPRF, ICA1, ARHGEF12, PCDH17, ACY1, NOTCH3, PRELP, ART3, SERPINB5, ANGPTL1, CCL14, PPIB, FCAR, EGLN1, FCRL1, SEMA7A, CTF1, PLA2G1B, CXCL5, COMT, CXCL17, TNFSF12, LILRB5, PM20D1, PEAR1, MFAP5, IL6R, AOC1, CHEK2, PTX3, METAP1D, IL20RA, PARP1, HEBP1, HNRNPK, PPP1R9B, PRSS2, CLEC5A, GALNT3, ANGPTL3, THBD, MMP10, CCDC80, MCAM, CD2AP, TANK, FCGR2A, GSTA1, IL16, NRTN, ESM1, CXCL6, VCAM1, CRELD2, CDH1, CA4, TNFRSF11A, COLEC12, SELPLG, EIF4EBP1, CGREF1, LAIR1, VIM, CEBPB, CNST, ITGB1BP2, NFASC, ITGA6, IL3RA, SFTPD, CA13, PI3, LAMP3, SDC4, IL10, PRCP, SPINK4, MAP2K6, FETUB, FKBP1B, IRAK1, SERPINE1, SSC5D, ICAM5, FGF2, PLTP, ADGRE2, KYNU, PROC, ITIH3, PON2, VASH1, CTSD, MTPN, CHRDL1, ITGB2, SUSD1, TNFRSF13C, CD4, VSTM2L, SIRPA, EGF, HSD11B1, ENPP2, PDCD6, PIK3AP1, ADGRE5, GOPC, FCN2, PNPT1, CCL20, IL18BP, SLAMF7, LGMN, GAL, IL1R2, BOC, CD14, LBP, SELP, CST3, SIT1, CASP2, REN, CXCL8, DKK3, SIGLEC1, HLA-E, CES1, TRIM21, SERPINB8, NADK, NUDC, HPCAL1, FCRL2, CCN2, REG4, SEMA3F, PREB, B4GALT1, LTO1, EPHB4, COL1A1, MCFD2, DCN, IL4, CCL27, TINAGL1, CLIP2, CXCL16, RNASE3, FSTL3, CA1, DDC, PCSK9, TLR3, LILRA5, NECTIN2, CD163, ADA2, CD276, AMBN, IL20, ACOX1, SLAMF1, RARRES2, HYAL1, CCL16, CLUL1, AMY2B, SLC39A5, DNER, DNAJA2, TGM2, CXCL9, PSPN, CRHR1, AOC3, IL4R, CRTAC1, CCL11, VASN, IL2RA, ATP5IF1, PAG1, TNFSF13, IL2, SOST, BTN2A1, MPHOSPH8, GMPR, SLITRK6, OMD, ALCAM, IL7, IL5RA, LPL, HLA-DRA, BCR, PLPBP, NTF3, PRKAB1, TNF, CD93, SRPK2, CHL1, PLA2G2A, GAS6, BACH1, S100P, TIE1, IL11, GPR37, NUB1, NCK2, CCL26, DNAJB8, SCGN, AZU1, NT5C3A, PLAUR, IL12B, IL17RB, CTSH, FBP1, NRCAM, MSTN, WAS, IL17D, LDLR, LY6D, PDGFRB, GLOD4, SHMT1, NME3, NBN, IL32, CD59, DLK1, DOK2, PDGFA, CXCL12, CDH2, PTH1R, CXCL1, GUSB, OSMR, PLAT, LEPR, CKAP4, IL12RB1, ENAH, GBP2, DPT, BANK1, CEP164, CLEC4C, SCRN1, CD244, COL9A1, FXYD5, IL10RB, TNNI3, TGFA, AMY2A, CRHBP, CDSN, CCL13, CNPY2, MERTK, GLRX, OSM, LILRB1, BLMH, PLXNB3, TSHB, FABP9, ST6GAL1, DUOX2, MET, LCN2, THBS4, YTHDF3, CCL15, IL10RA, IFNLR1, MLN, REG1A, CEP43, PTGDS, CLTA, MAPK9, XG, ACE2, IRAK4, GRK5, PSMG3, WFIKKN2, HMOX1, HCLS1, GDF2, ANGPT1, CST7, DCTPP1, CCL7, CDON, MNDA, MMP7, HYOU1, PPP1R2, LEP, DAPP1, ROR1, NCR1, CD46, ERBB3, PDLIM7, OLR1, ANPEP, CD40, TCL1B, TNC, ZBTB17, LTBR, PAPPA, LGALS3, FAP, LIFR, CELA3A, GHRL, TFF3, AGXT, IL36R, TIMP1, PDGFRA, CD83, AKR1C4, TRAF2, PTN, CCL4, MEGF9, CCL21, CXCL14, EPHA1, STK11, NPPC, PCDH1, OSCAR, RNASET2, IKBKG, LACTB2, CCL22, CCL23, ITGA11, MILR1, ANXA11, AXIN1, VWF, USP8, TP53INP1, PROK1, PRKAR1A, AXL, CSF3, PGF, MPIG6B, CD209, CTSZ, IL5, FOXO1, HSPA1A, FABP2, RAB37, CD200, TPSAB1, TNFAIP8, CCL25, CRLF1, NCAM1, ACP5, CTSL, CNTNAP2, FABP6, CLC, IL17F, FABP1, JUN, IGFBP1, FGF5, IL24, S100A11, PRTN3, DPP10, MEGF10, IGFBP3, THPO, CXADR, EPCAM, LAT, SNX9, TNFRSF14, SPP1, PADI2, ADGRG2, LY9, TREM2, NPDC1, CTSB, TYRO3, CLEC4A, HEXIM1, BPIFB1, TIA1, CHIT1, IFNGR1, UMOD, CDH5, CDHR5, SIRPB1, CTSO, ESAM, COL18A1, GRAP2, CCL18, IL15, IL1B, COL4A1, PON3, SIGLEC10, RGS8, CD48, APLP1, GDF15, IRAG2, ARTN, GPNMB, GYS1, VSIR, CANT1, TPT1, CCL17, ADAMTS13, FST, CXCL3, CXCL10, CCL5, CNDP1, NFATC3, LTBP2, AGRP, TYMP, ADA, GH1, SPINT2, MEPE, CD79B, IGSF8, VEGFA, SPON2, TNFRSF4, CLSTN2, ANXA4, APOM, IL18, NPPB, SERPINA12, CLEC4G, BAG6, CA3, ENPP5, DIABLO, CRIM1, ADH4, ITGB6, CD69, IL2RB, GP1BA, KRT19, FCGR3B, REG3A, LGALS4, SSC4D, FASLG, TNFSF10, STK4, ADAMTS16, IFNG, MYO9B, GGH, PDGFB, SNAP23, SDC1, WNT9A, DBNL, NTRK2, LILRB2, IGFBP2, IL33R, SAMD9L, CASP3, TGFBR3, TCN2, CCL3, AK1, KITLG, SCARF1, FIS1, PTPN6, PKLR, CEACAM21, DGKZ, SELE, CD58, TFF2, DPP4, CDH17, EDIL3, GZMA, GLO1, SCG3, FAM3C, CR2, CDH6, TNFRSF11B, ENPP7, FCRL3, DECR1, EPO, FLT3LG, PRKCQ, VEGFD, TPP1, C1QTNF1, CBLIF, REG1B, MMP1, SKAP2, LILRB4, IL1A, SPRY2, TNFRSF10C, THOP1, MFAP3, TBC1D5, ANGPTL4, TNFSF11, C1QA, CPB1, MGMT, ANGPTL2, ACTN4, MSMB, CRKL, STX8, MVK, LGALS9, CD84, PLXNA4, KLRD1, CST6, JCHAIN, CD70, CCL24, CA5A, CTRC, IL15RA, SCGB1A1, PLA2G4A, FCRL6, F2R

Column: ACEL-25-e70409-s007.xlsx-Centenarian_-_Healthy-Assay; ACEL-25-e70409-s007.xlsx-Centenarian_-_Geriatric-Assay; ACEL-25-e70409-s007.xlsx-Geriatric_-_Healthy-Assay
Genes (586): OMD, CCL13, CCL25, PLIN3, DPP4, PROK1, DPP10, CD163, CXCL9, MEP1B, GLRX, ANGPTL4, SCG3, C1QTNF1, FCGR2A, SPON2, KLRD1, ICAM2, CHI3L1, TIMP1, CD59, ROR1, FGF5, ESAM, ESM1, LRRN1, OSCAR, SSC5D, THBD, HMOX1, LGALS3, SNX9, FCRL3, IL2, PNPT1, NRCAM, GRAP2, SCGB3A2, ITGA11, AXIN1, FGF19, CD79B, IL18BP, CDSN, TNFRSF4, CTRC, CDHR5, CTSD, AZU1, FCN2, SFTPD, MMP1, DAG1, MAP2K6, VASN, IL2RA, TGFA, DBNL, GZMH, SKAP2, REN, TNC, DFFA, CCN2, CEACAM8, CA13, ADAMTS16, CXCL3, CDON, MEGF10, MMP7, FASLG, MEPE, GHRL, PEAR1, LAIR1, TYRO3, CDH17, ACP5, FCAR, TGFB1, SCRN1, ANXA11, CA4, PLXNB2, MSTN, VEGFA, GUSB, IL1A, EGLN1, COMP, TFRC, TNFRSF14, CST7, PGF, FABP9, PM20D1, LGALS1, CCN3, CCL18, SIRPA, CBLIF, NPPB, WASF1, MEGF9, PDGFRB, EIF4G1, FSTL3, SCGN, CTSZ, SORT1, ENTPD6, IRAK4, MNDA, PI3, PDGFRA, HLA-DRA, LGALS9, DAPP1, MSMB, IGFBP7, NCR1, SERPINA11, CTSH, PTPN6, RAB37, QPCT, ENPP2, TNFRSF11B, MANF, IL17RB, MATN2, ST6GAL1, KIT, IGSF8, CD83, CD40, NADK, CNTNAP2, GSTA1, ADH4, SOST, COL6A3, MZB1, NCF2, SPRY2, ITGB2, LRP11, FKBP1B, CD200, CSTB, TGFBR3, TNFSF11, AXL, LY75, FBP1, NTF3, DLK1, CSF1, STK11, DPP7, AK1, MYO9B, IL19, VASH1, LILRB4, BCR, IFNG, PTN, PCOLCE, LDLR, SLC39A5, AGRP, GDF15, GPR37, FABP4, PPP1R2, TREM2, NFATC1, CNDP1, HK2, CTSO, CD84, TBC1D5, NTRK2, ITGB6, CCL11, DCTPP1, IL32, CRELD2, IL1R2, PKLR, APOM, IGFBPL1, MCAM, IL33, NPDC1, SELP, CCL3, CXCL5, IL11, PLXNB3, FCRL2, CCL17, SEMA3F, PROC, PLAUR, NCK2, SDC1, CXCL16, MLN, HPCAL1, FOXO1, IL1B, LY9, AOC3, IL16, S100P, JUN, BTN3A2, FAM3C, ENG, PRDX5, TFPI, CCL20, CXCL8, IGFBP1, CRLF1, LGALS4, BOC, EGFR, SPARCL1, DCN, DNER, HEXIM1, S100A11, METAP1D, OSM, CXADR, CNTN1, NUB1, IFNGR1, PRELP, VSIR, YTHDF3, COL4A1, EDAR, CLEC1A, SMOC2, LACTB2, CASP3, CCL15, VAMP5, RNASET2, ANGPTL2, ACE2, GLO1, IL12B, CORO1A, SRPK2, TNF, CLEC4D, NOTCH3, MB, ADAM15, AHCY, DKK3, ITIH3, CD46, SAMD9L, TCN2, TSPAN1, FAP, ANXA4, NFASC, EIF4EBP1, CLEC4A, PAG1, TIA1, KLRB1, PLA2G2A, FCRL1, LSP1, EPCAM, THBS4, ACY1, STK4, CCL16, IL7, ITGB1BP2, FST, IL10RB, TFF3, IL6, XG, SPP1, SUSD1, CKAP4, MAPK9, LTBP2, CEACAM21, IL4R, TGM2, LIFR, PON3, CD48, CDH1, GAL, TIMD4, HSPB1, DIABLO, IL6ST, FADD, THPO, LILRA5, ACTA2, CD70, CLUL1, LTBR, ANPEP, RNASE3, CXCL6, PPP1R9B, FABP2, CCL27, IL15RA, GRK5, IL10, PTX3, PRSS2, CXCL10, CD244, COMT, CCDC80, PAPPA, ISM1, DOK2, BANK1, ACAN, CEBPB, FLT3LG, IL15, BACH1, OLR1, SLAMF1, WNT9A, SEMA7A, IL12RB1, ANG, CLEC5A, TRIM5, AGER, CCL14, ERBB3, LILRB2, RARRES2, NT5C3A, IL18, SCGB1A1, LPL, LEPR, LAMA4, CLC, PTPRS, FGF2, NID1, NECTIN2, IL5RA, DPT, PLXNA4, ADGRE2, CXCL17, ICAM5, PILRB, ALDH3A1, CD69, IL17D, CD4, CNPY2, CASP2, CTSC, CD55, F2R, ARHGEF12, CCL28, C1QA, VCAM1, REG3A, MILR1, SCARF1, SMPDL3A, IL10RA, ENAH, CTSB, TNFRSF11A, PLTP, COL9A1, HYOU1, SSC4D, KRT19, TPSAB1, FETUB, CLIP2, CD160, CHEK2, ANGPTL1, USP8, CD200R1, DDC, LAT, NCAM1, BSG, TFF2, VEGFD, EPHB4, GP2, CCL21, ADGRG2, STX8, CST3, TNFRSF10C, MPHOSPH8, HSPG2, IL17A, SIGLEC7, CHRDL1, PRKAR1A, CDH6, IL33R, IGFBP2, ADGRE5, ADAM23, CDH2, BTN2A1, CELA3A, ICAM3, IL20RA, TYMP, IRAK1, PIK3AP1, SPINK4, JCHAIN, CLTA, ITM2A, IL6R, UMOD, NRP1, REG4, HYAL1, TNFSF13, CCL7, NBN, TPP1, SLITRK6, TINAGL1, CGREF1, CD58, CCL4, CTF1, FCGR3B, ZBTB17, HCLS1, CD14, PAM, SIGLEC1, GPNMB, EPO, MARCO, GP1BA, MMP10, LCN2, ANGPTL3, SPINT2, COLEC12, LAMP3, MCFD2, ICAM4, CANT1, PREB, SH2D1A, CA3, ITGB1, BPIFB1, IL17C, ADA2, PTH1R, GAS6, PTGDS, CTSL, PSPN, NME3, COL18A1, CHIT1, PRKAB1, CHL1, NRTN, MGMT, IGFBP6, B4GALT1, PARP1, KYAT1, NUDC, FABP6, CXCL14, VIM, TANK, IRAG2, CA5A, LILRB1, C2, EDIL3, PLAT, CD93, EFEMP1, SULT2A1, PSIP1, CXCL12, SIRPB1, IL18R1, NPPC, IL17F, MERTK, REG1B, DECR1, SNAP23, F9, PRSS27, IGFBP3, ALCAM, ENPP5, TNNI3, PRDX3, CRIM1, CRKL, TNFRSF13B, TNFSF13B, PCSK9, CNST, SERPINB8, IL24, PLA2G4A, GOPC, IL1RN, CD276, BAG6, FCRL6, ICAM1, LBP, OSMR, SIGLEC10, AGRN, FAS, PDLIM7, PRTN3, ICA1, IKBKG, PTPRF, CCL23, MPIG6B, PRSS8, NFATC3, LY6D, CXCL1, ADAMTS13, FABP1, MFAP5, PRCP, VWF, TNFRSF13C, RETN, REG1A, CLSTN2, F7, PPIB, ACTN4, GH1, CR2, SLAMF7, DNAJA2, CRHBP, CRTAC1, TRAF2, CD209, EPHA1, SPON1, PADI2
